Paper: PMC12771500
Gene lists read by software from the paper's tables and supplementary files (Rummagene). Names were converted to human gene symbols, whatever the organism studied; row order is not kept.

Column: main.nxml-Table_1-Name
Genes (5): FABP1 HK2 HK3 PGK1 SCD
